Paper: PMC12617371
Gene lists read by software from the paper's tables and supplementary files (Rummagene). Names were converted to human gene symbols, whatever the organism studied; row order is not kept.

Column: peerj-13-20287-s003.docx-0-id
Genes (16): ADARB2 B3GALT1 C17orf75 CYP11B2 FER GHSR HEMK2 ITIH1 LTB4R2 NDUFAF7 PGGT1B SCN9A SORCS3 THAP9 TWSG1 ZBTB10
